Paper: PMC8357821 (part 1 of 2)
Gene lists read by software from the paper's tables and supplementary files (Rummagene). Names were converted to human gene symbols, whatever the organism studied; row order is not kept.

Column: 41598_2021_95705_MOESM3_ESM.docx-0-; 41598_2021_95705_MOESM3_ESM.docx-0-1
Caption: Supplementary Table S2
Genes (65): ACTA2 ASPN BGN BIRC5 C1QTNF6 CCDC80 CCNB1 CCNB2 CCNF CDC20 CDKN2C CDKN3 CENPM COCH COL14A1 COL1A1 COL1A2 CXCL12 DIAPH3 DPYSL3 FN1 FZD7 GGH HMGB2 HSPB6 IFIT1 IL13RA2 IQGAP3 ISLR LMOD1 LOXL4 MAD2L1 MFAP4 MGP MMP11 MMP3 MTHFD2 MXD3 NUF2 NUSAP1 PALMD PBK PHGDH PIMREG PLK1 POSTN PRSS12 PSAT1 PTTG1 REN RRM2 SACK1D SAPCD2 SCARA3 SLIT2 SPC24 SST STRA6 TACC3 TMPO TNC TNFRSF11B TOP2A UBE2C WDR76

Column: 41598_2021_95705_MOESM3_ESM.docx-1-; 41598_2021_95705_MOESM3_ESM.docx-1-1
Caption: Supplementary Table S2
Genes (19): ACTG2 ADAMTS2 ATP6V0A1 C1QTNF7 C9orf152 CNRIP1 FLT3 HKDC1 IDH2 IFIT2 LMCD1 MAF N4BP2 NPR3 PCK2 PYCR1 SFRP4 SPDYE16 ZWINT

Column: 41598_2021_95705_MOESM3_ESM.docx-2-; 41598_2021_95705_MOESM3_ESM.docx-2-1
Caption: Supplementary Table S2
Genes (17): ANG ASNS CENPN EZH2 GDF15 GRIN2B HJURP LPAR1 MACIR PLPPR4 PRC1 RPL39L SPOCK1 SSPN STC2 TM4SF1 UBE3B

Column: 41598_2021_95705_MOESM2_ESM.xlsx-Treatment_PCOS_vs_Ctrl-Unnamed_1
Caption: Fig. 1D. A detailed listing of the DEGs can be found in Supplemental Table **S1**  Supplementary Table S1
Genes (101): ADIRF AICDA ANKRD12 ANKRD44 ANO5 AP1G2 AP5M1 APOOL ARHGAP33 ATF2 ATP8A1 ATXN7L1 BCKDHB CALB2 CATSPERT CCDC152 CCDC39 CCDC73 CCDC91 CCNA2 CD101 CD36 CD58 CDADC1 CDKN3 CENPQ CEP290 CEP97 CIP2A CLEC4A CREBZF CSTPP1 CWC27 DERL3 DLC1 EEPD1 EFCAB14 EPHA7 ERICH5 ERLIN2 FBXO3 FOXG1 FOXO1 GABRE GALNT4 GALNT7 GALNT8 GPC4 GPR107 HSD11B1 HYCC1 IFI44L IFIT3 IL24 ILF2 KAT14 KLHDC1 LGI1 MBNL3 MCM3 METTL14 MICB MINDY3 MKS1 MLLT10 MTRR MTX3 NDUFAF4 NEK3 NKAIN2 PASK PDGFRL PDIK1L PGAP1 PIBF1 PNO1 PPP1R14C PRKAB1 PSMC3IP PTX3 RFX8 RHOJ RNF114 RPA3 RYR2 SAXO2 SERPINB2 SFTPB SKA3 SNCA SRPK1 SYCP2 TNXB TOM1L1 TRMT11 TSPAN12 WDR75 ZNF260 ZNF441 ZNF654 ZNF711

Column: 41598_2021_95705_MOESM2_ESM.xlsx-Treatment_Ctrl-Suppl_Table_1_B_List_of_differentially_expressed_genes_DEG_fasle_discovery_rate_FDR_0_05_with_E2P4_vs_E2_and_E2P4DHT_vs_E2DHT_in_eSC_Ctrl
Caption: Fig. 1D. A detailed listing of the DEGs can be found in Supplemental Table **S1**  Supplementary Table S1
Genes (460): A2M AASDHPPT ABCD4 ACSF3 ACTA2 ACTG2 ACTR10 ADAM12 ADAM19 ADAMTS2 ADGRA2 ADRB1 AGPAT4 AHCYL2 AIFM1 AK8 AKR1B1 ALDH1B1 AMD1 ANG ANKDD1B ANKRD12 ANKRD36 APOBEC3B APOL2 ARAP2 AREG ARHGAP20 ARHGEF6 ASF1B ASNS ASPM ASPN ATF2 ATF6 ATG4C ATP6V0A1 ATXN7L1 B3GAT2 BAIAP2L2 BARD1 BEGAIN BGN BIRC5 BNC2 BOC BOD1L1 C12orf75 C1QTNF5 C1QTNF6 C1QTNF7 C1R C1orf54 C5orf46 C5orf63 C9orf152 CALB2 CCDC152 CCDC17 CCDC68 CCDC80 CCNA2 CCNB1 CCNB2 CCNE2 CCNF CCNI2 CD163L1 CD36 CD58 CD99 CDADC1 CDC20 CDC42BPG CDC42EP3 CDCA2 CDCA3 CDCA7L CDCA8 CDK1 CDKN1A CDKN2C CDKN3 CDO1 CENPA CENPE CENPM CENPN CENPP CEP250 CEP55 CFI CGA CHRAC1 CHTF18 CKAP2 CKS1B CKS2 CLDN11 CNIH3 CNN1 CNRIP1 CNTNAP2 COCH COL11A1 COL14A1 COL16A1 COL1A1 COL1A2 COL3A1 COL5A1 COL6A3 COLEC10 CORO7-PAM16 CPNE6 CPPED1 CRABP2 CREBZF CRYAB CXCL12 CXCL8 CXCR2 CYFIP2 DBP DDX10 DDX20 DDX39B DEPDC1 DHFR DIAPH3 DIRAS3 DNAI3 DONSON DPYSL3 DSCC1 DTL EBF1 EFCAB14 EGR1 EHBP1L1 EIF2B2 EIF4EBP1 ELMOD2 EMC9 ERRFI1 EVL EZH2 FAM107B FAM135B FAM20A FANCD2 FANCL FBLN2 FBLN7 FBXO17 FBXO22 FBXO5 FER FGF7 FIBIN FIGN FLI1 FLNA FLT3 FN1 FOXG1 FOXR1 FSBP FSTL1 FZD7 GABBR2 GAD1 GALNT4 GAS6 GATA6 GATAD2B GBP4 GDF15 GFRA1 GGH GIGYF1 GLRX GOLGA8N GON7 GORAB GRHL2 GRIA4 GRIN2B GRPEL1 GTPBP4 H1-2 H2BC4 H4C12 HACL1 HAT1 HCST HIC1 HJURP HKDC1 HMGB2 HSD17B11 HSPB6 HTT IDH2 IFI44L IFIT1 IFIT2 IGFBP1 IGFBP5 IGFBP6 IL13RA2 IL24 IQGAP3 ISG20 ISLR ITGAV ITGBL1 KCNB1 KCNIP4 KCNK2 KCTD14 KDR KIF20A KIF26B KLHDC1 KNTC1 KRTAP1-5 KRTAP17-1 LDAF1 LGALS9 LGI1 LIMS2 LIN54 LIPG LMCD1 LMOD1 LOXL4 LPAR1 LRP1 LRRC1 LRRC17 LYPD1 MACIR MAD2L1 MAF MAP3K9 MATN1 MCM9 MDFIC MDM4 MEIS3 METTL6 MFAP4 MGP MINDY3 MMP10 MMP11 MMP12 MMP3 MOXD1 MPDZ MT1M MTCL1 MTHFD2 MXD3 MYBL2 MYBPC1 MYCL MYL9 MYLK N4BP2 NANOS1 NBEAL1 NDUFAF4 NEIL3 NEK3 NFIA NIPSNAP3B NPR3 NUF2 NUP107 NUSAP1 OBI1 OIP5 OLFML2A OLFML2B OLIG2 OSR2 PALMD PARP9 PAWR PBK PCK2 PCSK9 PDE4B PDLIM7 PEAR1 PELI1 PENK PHB1 PHGDH PIMREG PKMYT1 PLAAT4 PLCB1 PLEKHA2 PLK1 PLK4 PLPPR4 PMP22 PODN POLG2 POLR2K POSTN PPIH PPP1R14A PRC1 PRSS12 PSAT1 PSMC3IP PTGER2 PTGFRN PTHLH PTN PTTG1 PYCR1 QTMAN RAB33A RAB8B RABL3 RAD51AP1 RAD51B RAI14 RASSF2 RASSF4 RBM47 REN RFC3 RFESD RGMB RGS10 RGS20 ROCK2 RPL22L1 RPL39L RRM2 RSPH9 RYR3 S100A10 SACK1D SAPCD2 SAXO2 SAXO6 SCARA3 SELE SEMA6C SERINC2 SERPING1 SERTAD4 SETD1B SFRP4 SH2B3 SHMT2 SKA3 SLC16A6 SLC31A2 SLC35H1 SLC46A3 SLC4A11 SLIT2 SMIM45 SMPDL3A SNCA SNURF SOX9 SPAG5 SPC24 SPDYE16 SPDYE6 SPOCK1 SSPN SST STARD5 STC2 STK17B STMN1 STRA6 STX11 STXBP3 SULF1 TACC3 TAGLN TC2N TENM4 TEX26 TFPI2 TGM4 THBS2 THPO THSD7A THUMPD2 THY1 TIMM10 TIMP1 TIMP3 TIPARP TK1 TM4SF1 TMEM107 TMEM117 TMEM170A TMEM255B TMLHE TMPO TMX4 TNC TNFRSF10C TNFRSF10D TNFRSF11B TNFSF4 TNIK TOP2A TPX2 TRIP12 TRIP13 TSHZ1 TSHZ3 TSPAN13 TTF1 TTK TTPA TUBB2B TXNDC2 TXNDC9 TYMS UAP1 UBA7 UBE2C UBE2QL1 UBE3B UBE3D UHRF1 USP53 VCAN VPS28 WDR33 WDR76 WSCD1 ZC3H6 ZDHHC11B ZNF165 ZNF253 ZNF350 ZNF441 ZNF461 ZNF480 ZNF607 ZNF703 ZNF711 ZWINT

Column: 41598_2021_95705_MOESM2_ESM.xlsx-Treatment_Ctrl-Unnamed_1
Caption: Fig. 1D. A detailed listing of the DEGs can be found in Supplemental Table **S1**  Supplementary Table S1
Genes (474): A2M AASDHPPT ABCD4 ACSF3 ACTA2 ACTG2 ACTR10 ADAM12 ADAM19 ADAMTS2 ADGRA2 ADRB1 AGPAT4 AHCYL2 AIFM1 AK8 AKR1B1 ALDH1B1 AMD1 ANG ANKDD1B ANKRD12 ANKRD36 APOBEC3B APOL2 ARAP2 AREG ARHGAP11A ARHGAP20 ARHGEF6 ASF1B ASNS ASPM ASPN ATF2 ATF6 ATG4C ATP6V0A1 ATXN7L1 B3GAT2 BAIAP2L2 BARD1 BEGAIN BGN BIRC5 BNC2 BOC BOD1L1 C12orf75 C1QTNF5 C1QTNF6 C1QTNF7 C1R C1orf54 C5orf46 C5orf63 C9orf152 CALB2 CASP12 CCDC152 CCDC17 CCDC68 CCDC80 CCNA2 CCNB1 CCNB2 CCNE2 CCNF CCNI2 CD163L1 CD36 CD58 CD99 CDADC1 CDC20 CDC42BPG CDC42EP3 CDCA2 CDCA3 CDCA7L CDCA8 CDK1 CDKN1A CDKN2C CDKN3 CDO1 CENPA CENPE CENPM CENPN CENPP CEP250 CEP55 CFI CGA CHRAC1 CHTF18 CKAP2 CKS1B CKS2 CLDN11 CNIH3 CNN1 CNRIP1 CNTNAP2 COCH COL11A1 COL14A1 COL16A1 COL1A1 COL1A2 COL3A1 COL5A1 COL6A3 COLEC10 CORO7-PAM16 CPNE6 CPPED1 CRABP2 CREBZF CRYAB CXCL12 CXCL8 CXCR2 CYFIP2 DBP DDX10 DDX20 DDX39B DEPDC1 DHFR DIAPH3 DIRAS3 DNAI3 DONSON DPYSL3 DSCC1 DTL EBF1 EFCAB14 EGR1 EHBP1L1 EIF2B2 EIF4EBP1 ELMOD2 EMC9 ERRFI1 EVL EZH2 FAM107B FAM135B FAM20A FANCD2 FANCL FBLN2 FBLN7 FBXO17 FBXO22 FBXO5 FER FGF7 FIBIN FIGN FLI1 FLNA FLT3 FN1 FOXG1 FOXR1 FSBP FSTL1 FZD7 GABBR2 GAD1 GALNT4 GAS6 GATA6 GATAD2B GBP4 GDF15 GFRA1 GGH GIGYF1 GLRX GOLGA8N GON7 GORAB GPANK1 GRHL2 GRIA4 GRIN2B GRPEL1 GTPBP4 H1-2 H4C12 HACL1 HAT1 HCST HIC1 HJURP HKDC1 HMGB2 HSD17B11 HSPB6 HTT IDH2 IFI44L IFIT1 IFIT2 IGFBP1 IGFBP5 IGFBP6 IL13RA2 IL24 IQGAP3 ISG20 ISLR ITGAV ITGBL1 KCNB1 KCNIP4 KCNK2 KCTD14 KDR KIF20A KIF26B KIFC1 KLHDC1 KNTC1 KRTAP1-5 KRTAP17-1 KRTAP2-3 LDAF1 LGALS9 LGI1 LIMS2 LIN54 LIPG LMCD1 LMOD1 LOXL4 LPAR1 LRP1 LRRC1 LRRC17 LYPD1 MACIR MAD2L1 MAF MAP3K9 MATN1 MCM9 MDFIC MDM4 MEIS3 METTL6 MFAP4 MGP MINDY3 MMP10 MMP11 MMP12 MMP3 MOG MOXD1 MPDZ MT1M MTCL1 MTHFD2 MXD3 MYBL2 MYBPC1 MYCL MYL9 MYLK N4BP2 NANOS1 NBEAL1 NDUFA3 NDUFAF4 NEIL3 NEK3 NFIA NIPSNAP3B NPR3 NUF2 NUP107 NUSAP1 OBI1 OIP5 OLFML2A OLFML2B OLIG2 OSR2 PALMD PARP9 PAWR PBK PCK2 PCSK9 PDE4B PDLIM7 PEAR1 PELI1 PENK PHB1 PHGDH PIMREG PKMYT1 PLAAT4 PLCB1 PLEKHA2 PLK1 PLK4 PLPPR1 PLPPR4 PMP22 PODN POLG2 POLR1H POLR2K POSTN PPIH PPP1R14A PRC1 PRR3 PRSS12 PSAT1 PSMC3IP PSORS1C1 PTGER2 PTGFRN PTHLH PTN PTTG1 PYCR1 QTGAL QTMAN RAB33A RAB8B RABL3 RAD51AP1 RAD51B RAI14 RASSF2 RASSF4 RBFOX2 RBM47 REN RFC3 RFESD RGMB RGS10 RGS20 ROCK2 RPL22L1 RPL39L RRM2 RSPH9 RYR3 S100A10 SACK1D SAPCD2 SAXO2 SAXO6 SCARA3 SELE SEMA6C SERINC2 SERPING1 SERTAD4 SETD1B SFRP4 SH2B3 SHMT2 SKA3 SLC16A6 SLC31A2 SLC35H1 SLC46A3 SLC4A11 SLIT2 SMIM45 SMPDL3A SNCA SNURF SOD2 SOX9 SPAG5 SPC24 SPDYE16 SPDYE6 SPOCK1 SSPN SST STARD5 STC2 STK17B STMN1 STRA6 STX11 STXBP3 SULF1 TACC3 TAGLN TC2N TENM4 TEX26 TFPI2 TGM4 THBS2 THPO THSD7A THUMPD2 THY1 TIMM10 TIMP1 TIMP3 TIPARP TK1 TM4SF1 TMEM107 TMEM117 TMEM170A TMEM255B TMLHE TMPO TMX4 TNC TNFRSF10C TNFRSF10D TNFRSF11B TNFSF4 TNIK TOP2A TPX2 TRIP12 TRIP13 TSHZ1 TSHZ3 TSPAN13 TTF1 TTK TTPA TUBB2B TXNDC2 TXNDC9 TYMS UAP1 UBA7 UBE2C UBE2QL1 UBE3B UBE3D UHRF1 USP53 VCAN VPS28 WDR33 WDR76 WSCD1 ZC3H6 ZDHHC11B ZNF165 ZNF253 ZNF311 ZNF350 ZNF441 ZNF461 ZNF480 ZNF607 ZNF703 ZNF711 ZWINT

Column: 41598_2021_95705_MOESM2_ESM.xlsx-Treatments_PCOS-Suppl_Table_1_C_List_of_differentially_expressed_genes_DEG_false_discovery_rate_FDR_0_05_with_E2P4_vs_E2_and_E2P4DHT_vs_E2DHT_in_eSC_PCOS
Caption: Fig. 1D. A detailed listing of the DEGs can be found in Supplemental Table **S1**  Supplementary Table S1
Genes (763): A2M ABCA12 ABCA6 ABCB1 ABCC12 ABCG1 ABL2 ACKR4 ACTA2 ACTG2 ACTL6B ADAM12 ADAM23 ADAMTS2 ADAMTS9 ADARB2 ADGRE3 ADGRG5 AEBP1 AFAP1L2 AGBL1 AGXT AKAP12 ALDH1A1 ALDH1A2 AMT ANG ANGPTL2 ANKRD1 ANKRD26 ANKRD62 ANLN ANP32B ANP32E AP3M2 APOBEC3B APOD APOL2 APOLD1 AREG ARHGAP20 ARHGEF4 ARL17B ASF1B ASNS ASPDH ASPHD2 ASPM ASPN ATG12 ATP11C ATP1A3 ATP2A3 ATP6V0A1 ATXN7L1 AVEN AVIL AVL9 AZI2 B2M B3GLCT BBX BCKDHB BCL11A BDKRB2 BET1L BGN BHLHE22 BIRC5 BMERB1 BNIP1 BOC BPNT2 BRMS1L BTF3 C11orf68 C12orf75 C14orf132 C14orf93 C18orf54 C1QTNF5 C1QTNF6 C1QTNF7 C1R C1RL C1S C8orf48 C9orf152 CACNA1E CACNA1I CACNB3 CATSPERT CAVIN1 CBR3 CBS CBX3 CCDC169 CCDC17 CCDC174 CCDC25 CCDC32 CCDC39 CCDC68 CCDC71L CCDC80 CCN5 CCNA2 CCNB1 CCNB2 CCNE2 CCNF CCNI CD300LG CD3G CD81 CDAN1 CDC20 CDC42EP3 CDCA3 CDCA8 CDH1 CDK1 CDK14 CDKN1A CDKN2C CDKN3 CEBPD CENPA CENPF CENPK CENPM CENPN CENPO CENPQ CENPS CENPS-CORT CENPU CEP162 CEP55 CEP68 CFAP263 CFAP300 CFI CGA CHCHD7 CHMP4B CHP2 CILP2 CKMT1B CLCN1 CLEC11A CLEC2B CLEC2D CLSTN1 CLU CNRIP1 CNTNAP2 COCH COL12A1 COL14A1 COL18A1 COL1A1 COL1A2 COL3A1 COL5A1 COL6A1 COL6A2 CST3 CTHRC1 CTSK CUX1 CXCL1 CXCL12 CXCR4 DBP DCST1 DDIT4 DEPDC1 DGKH DIAPH3 DIPK1A DIRAS2 DLGAP5 DLL4 DNAH3 DNAI1 DNAJC18 DNASE1L3 DNMT3L DOCK1 DPYSL3 DRAXIN DRC11L DSCC1 DTL DTX4 DTYMK DUSP26 DYRK2 DZANK1 EBF1 EEF1A1 EEIG1 EEPD1 EFCAB12 EFHD2 EGR1 EGR2 EIF2S3 EIF4EBP1 ENKD1 ENPP6 ERBB4 ERCC8 ERP27 ESRRG EVL EXOC6 EXTL2 EYA2 EZH2 FA2H FABP5 FAM20A FAM43A FAM47A FAP FBLN2 FBLN7 FBXL20 FBXO3 FBXO5 FCGBP FCGRT FCN1 FCRLB FGF7 FGF9 FHAD1 FHIT FJX1 FKBP11 FLT3 FN1 FOXG1 FRMD5 FRZB FSIP2 FUBP1 FXYD5 FZD2 FZD7 GADD45G GALNT8 GALR1 GAPVD1 GAS6 GBP1 GBP2 GBP4 GCH1 GDF15 GEM GGH GINS2 GIPR GJA1 GJB2 GLA GLIPR1L2 GLT8D1 GNA14 GNG11 GPCPD1 GPNMB GPR137B GPR153 GPR160 GPR37L1 GPX7 GRIA1 GRIN2B GRM7 GRP GSTA4 GSTZ1 GTF2H2C GTPBP10 H2AC6 H2AJ H2AX H2AZ2 HAS2 HAUS2 HCN1 HELQ HESX1 HHIP HIC1 HIRIP3 HJURP HKDC1 HLA-F HMGB2 HMGN2 HNRNPC HNRNPF HOGA1 HOXA10 HOXA3 HPS3 HRC HSPB6 IDH2 IFI30 IFIT1 IFIT2 IFIT3 IFITM1 IFITM2 IFITM3 IGF2 IGFBP6 IGFBP7 IKZF5 IL10RA IL13RA2 IL21R IL32 ING4 INTS13 IQCM IQGAP3 IQUB ISLR ISM2 ITGA9 ITGBL1 ITK JAK2 JCHAIN JPT2 JRK KCNG3 KCNJ2 KCTD19 KDELR3 KDM2B KDM7A KDR KIAA0408 KIAA1958 KIF11 KIF20A KIF26B KLHDC1 KLK2 KRTAP1-5 KRTAP17-1 LAMA1 LAPTM4A LAS1L LCA5 LDAF1 LGI1 LGR5 LHPP LIAS LIPG LMAN2L LMCD1 LMNB2 LMOD1 LOXL4 LPAR1 LPAR6 LRATD1 LRIG1 LRIG3 LRP1 LRP2BP LRRFIP1 LRRN2 LYRM9 MACIR MAD2L1 MAF MAN1C1 MAN2B1 MANEA MAP3K19 MCM5 MDK MDM4 MED18 MEIS3 METTL15 MEX3B MFAP4 MFNG MGAT4C MGP MLLT10 MMP1 MMP11 MMP3 MND1 MOCOS MPO MPP7 MRC2 MRRF MTHFD2 MTX3 MUC19 MXD3 MYBL2 MYCBP MYL3 MYLIP MYLK MYO16 MYO1H MYO5B MYOCOS MYOM2 MYORG MZT1 N4BP2 NAP1L1 NBEAL2 NCAPG NCF2 NDC80 NEIL3 NEK3 NFATC2 NFATC4 NHLRC2 NID2 NIF3L1 NIFK NIPA1 NIPSNAP3A NKAIN2 NLRP1 NOG NPDC1 NPIPB11 NPM1 NPR3 NR2F2 NREP NRG4 NSF NSG1 NUCB2 NUF2 NUP210 NUSAP1 NXNL2 OBSL1 OGDH OGFRL1 OLFML1 OLFML2A OLFML2B ONECUT2 OR51M1 OR56A1 OR7G1 OSR2 OTX2 OXSM P2RX6 PAFAH2 PALMD PAWR PBK PBX3 PCBP2 PCDHB10 PCDHB11 PCDHB15 PCDHB3 PCDHGB4 PCK2 PCM1 PDCD4 PDGFRL PEAR1 PER2 PFDN4 PGAP1 PGLYRP2 PGM3 PHEX PHF20L1 PHGDH PIGR PIM2 PIMREG PKMYT1 PLA2G4F PLAAT4 PLEKHG5 PLK1 PLP1 PLPPR4 PLXDC1 POC1A POPDC2 POSTN PPFIA4 PPIB PPIG PPM1L PRC1 PRDX4 PRELP PRKAR2B PRKG1 PRPS2 PRR11 PRRG3 PRRX1 PRSS12 PRSS3 PSAT1 PSG1 PSIP1 PSMB9 PTGDS PTGS1 PTN PTPRH PTTG1 PXMP2 PYCR1 PYROXD2 RAB20 RAB38 RAB3C RARB RARRES1 RASSF9 RBBP6 RBCK1 RBL1 RBM44 RC3H2 RCN3 REN REPS2 RFC3 RGMB RGS10 RGS5 RHEB RIC3 RIOK2 RIPK3 RNASE4 RND2 RNF144A RNF170 RNF212B RNGTT RPA3 RPAP2 RPL10 RPL12 RPL22L1 RPL23 RPL39L RPL5 RPS11 RRM2 RTEL1 RTP4 RUBCNL RYR2 S1PR4 SACK1D SAPCD2 SCARA3 SCIMP SDC2 SEC14L3 SEC22A SEC24D SELENBP1 SELENOP SERPINB10 SERPINF1 SERPING1 SERTAD4 SFRP1 SFRP4 SFTPB SH2B3 SH3BGRL2 SH3KBP1 SH3PXD2A SHBG SHCBP1 SHISAL2A SIGIRR SIX5 SLAMF7 SLC12A3 SLC16A14 SLC16A9 SLC22A16 SLC2A3 SLC38A5 SLC44A1 SLC6A9 SLC9A6 SLC9C2 SLCO2A1 SLIT2 SMC2 SMC4 SMIM19 SMIM29 SMPDL3A SMYD2 SNTB2 SNX1 SOCS1 SPATA31A3 SPATA31G1 SPATA31H1 SPC24 SPC25 SPDYE1 SPOCK1 SRPK1 SRSF1 SSPN SST SSTR2 ST6GAL2 STARD4 STARD5 STAT2 STC1 STC2 STRA6 STX12 SULF1 SUPT7L SYCP2 SYT16 TACC3 TAGAP TAGLN TASP1 TBC1D3E TBPL1 TCEA2 TCF7L2 TEFM TERB2 TGFB2 TGM4 THBS2 THY1 TIMP1 TIMP2 TK1 TLE1 TLR6 TM4SF1 TMA16 TMED3 TMEM128 TMEM243 TMEM54 TMEM80 TMOD1 TMPO TMSB15A TMSB15B TMX1 TNC TNFAIP3 TNFRSF11B TOP2A TOPBP1 TPT1 TPX2 TRA2B TRIB2 TRIOBP TRMT11 TSLIG2 TTBK1 TTC32 TTC6 TTI1 TUBA4A TXNDC16 TYMS UBA7 UBE2C UBE2I UBE2T UBE3B UHRF1 ULK4 UNC80 UPK1B UPRT VASH2 VCAN VLDLR VN1R2 VWA5B2 WDR44 WDR75 WDR76 XPA XRCC2 XRN2 ZBP1 ZC4H2 ZCCHC24 ZCCHC9 ZDHHC14 ZEB2 ZFAND2A ZFHX4 ZFX ZFYVE16 ZFYVE21 ZMYND11 ZNF124 ZNF140 ZNF19 ZNF214 ZNF234 ZNF25 ZNF285 ZNF391 ZNF430 ZNF521 ZNF527 ZNF543 ZNF563 ZNF581 ZNF599 ZNF654 ZNF655 ZNF703 ZNF704 ZNF706 ZNF774 ZNF775 ZRSR2 ZSWIM5 ZWINT

Column: 41598_2021_95705_MOESM2_ESM.xlsx-Treatments_PCOS-Unnamed_1
Caption: Fig. 1D. A detailed listing of the DEGs can be found in Supplemental Table **S1**  Supplementary Table S1
Genes (781): A2M ABCA12 ABCA6 ABCB1 ABCC12 ABCG1 ABL2 ACKR4 ACTA2 ACTG2 ACTL6B ADAM12 ADAM23 ADAMTS12 ADAMTS2 ADAMTS9 ADARB2 ADGRE3 ADGRG5 AEBP1 AFAP1L2 AGBL1 AGXT AKAP12 ALDH1A1 ALDH1A2 AMT ANG ANGPTL2 ANKRD1 ANKRD26 ANKRD62 ANLN ANP32B ANP32E AP3M2 APOBEC3B APOD APOL2 APOLD1 AREG ARHGAP20 ARHGEF4 ARL17B ASF1B ASNS ASPDH ASPHD2 ASPM ASPN ATG12 ATP11C ATP1A3 ATP2A3 ATP6V0A1 ATXN7L1 AVEN AVIL AVL9 AZI2 B2M B3GLCT BBX BCKDHB BCL11A BDH1 BDKRB2 BET1L BGN BHLHE22 BIRC5 BMERB1 BNIP1 BOC BPNT2 BRMS1L BTF3 C11orf68 C12orf75 C14orf132 C14orf93 C18orf54 C1QTNF5 C1QTNF6 C1QTNF7 C1R C1RL C1S C6orf47 C8orf48 C9orf152 CACNA1E CACNA1I CACNB3 CATSPERT CAVIN1 CBR3 CBS CBX3 CCDC169 CCDC17 CCDC174 CCDC25 CCDC32 CCDC39 CCDC68 CCDC71L CCDC80 CCDC92 CCN5 CCNA2 CCNB1 CCNB2 CCNE2 CCNF CCNI CD300LG CD3G CD81 CDAN1 CDC20 CDC42EP3 CDCA3 CDCA8 CDH1 CDK1 CDK14 CDKN1A CDKN2C CDKN3 CEBPD CENPA CENPF CENPK CENPM CENPN CENPO CENPQ CENPS CENPS-CORT CENPU CEP162 CEP55 CEP68 CFAP263 CFAP300 CFI CGA CHCHD7 CHMP4B CHP2 CILP2 CKMT1B CLCN1 CLEC11A CLEC2B CLEC2D CLSTN1 CLU CNRIP1 CNTNAP2 COCH COL12A1 COL14A1 COL18A1 COL1A1 COL1A2 COL3A1 COL5A1 COL6A1 COL6A2 CST3 CTHRC1 CTSK CUX1 CXCL1 CXCL12 CXCR4 DBP DCST1 DDIT4 DEPDC1 DGKH DIAPH3 DIPK1A DIRAS2 DLGAP5 DLL4 DNAH3 DNAI1 DNAJC18 DNASE1L3 DNMT3L DOCK1 DPYSL3 DRAXIN DRC11L DSCC1 DTL DTX4 DTYMK DUSP26 DXO DYRK2 DZANK1 EBF1 EEF1A1 EEIG1 EEPD1 EFCAB12 EFHD2 EGR1 EGR2 EIF2S3 EIF4EBP1 ENKD1 ENPP6 ERBB4 ERCC8 ERP27 ESRRG EVL EXOC6 EXTL2 EYA2 EZH2 FA2H FABP5 FAM20A FAM43A FAM47A FAP FBLN2 FBLN7 FBXL20 FBXO3 FBXO5 FCGBP FCGRT FCN1 FCRLB FGF7 FGF9 FHAD1 FHIT FJX1 FKBP11 FLT3 FN1 FOXG1 FRMD5 FRZB FSIP2 FTCD FUBP1 FXYD5 FZD2 FZD7 GADD45G GALNT8 GALR1 GAPVD1 GAS6 GBP1 GBP2 GBP4 GCH1 GDF15 GEM GGH GINS2 GIPR GJA1 GJB2 GLA GLIPR1L2 GLT8D1 GNA14 GNG11 GPCPD1 GPNMB GPR137B GPR153 GPR160 GPR37L1 GPX7 GRIA1 GRIN2B GRM7 GRP GSTA4 GSTZ1 GTF2H2C GTF2H2C_2 GTPBP10 H2AC6 H2AJ H2AX H2AZ2 HAS2 HAUS2 HCN1 HELQ HESX1 HHIP HIC1 HIRIP3 HJURP HKDC1 HLA-A HLA-B HLA-F HMGB2 HMGN2 HNRNPC HNRNPF HOGA1 HOXA10 HOXA3 HPS3 HRC HSPB6 IDH2 IFI27 IFI30 IFIT1 IFIT2 IFIT3 IFITM1 IFITM2 IFITM3 IGF2 IGFBP6 IGFBP7 IKZF5 IL10RA IL13RA2 IL21R IL32 ING4 INTS13 IQCM IQGAP3 IQUB ISLR ISM2 ITGA9 ITGBL1 ITK JAK2 JCHAIN JPT2 JRK KCNG3 KCNJ2 KCTD19 KDELR3 KDM2B KDM7A KDR KIAA0408 KIAA1958 KIF11 KIF20A KIF26B KIFC1 KLHDC1 KLK2 KRTAP1-5 KRTAP17-1 KRTAP2-3 LAMA1 LAPTM4A LAS1L LCA5 LDAF1 LGI1 LGR5 LHPP LIAS LIPG LMAN2L LMCD1 LMNB2 LMOD1 LOXL4 LPAR1 LPAR6 LRATD1 LRIG1 LRIG3 LRP1 LRP2BP LRRFIP1 LRRN2 LY6E LYRM9 MACIR MAD2L1 MAF MAN1C1 MAN2B1 MANEA MAP3K19 MCM5 MDK MDM4 MED18 MEIS3 METTL15 MEX3B MFAP4 MFNG MGAT4C MGP MLLT10 MMP1 MMP11 MMP3 MND1 MOCOS MPO MPP7 MRC2 MRRF MTHFD2 MTX3 MUC19 MXD3 MYBL2 MYCBP MYL3 MYLIP MYLK MYO16 MYO1H MYO5B MYOCOS MYOM2 MYORG MZT1 N4BP2 NAP1L1 NBEAL2 NBL1 NCAPG NCF2 NDC80 NEIL3 NEK3 NFATC2 NFATC4 NHLRC2 NID2 NIF3L1 NIFK NIPA1 NIPSNAP3A NKAIN2 NLRP1 NOG NPDC1 NPIPB11 NPM1 NPR3 NR2F2 NREP NRG4 NSF NSG1 NSMCE3 NUCB2 NUF2 NUP210 NUSAP1 NXNL2 OBSL1 OGDH OGFRL1 OLFML1 OLFML2A OLFML2B ONECUT2 OR51M1 OR56A1 OR7G1 OSR2 OTX2 OXSM P2RX6 PAFAH2 PALMD PAM16 PAWR PBK PBX3 PCBP2 PCDHB10 PCDHB11 PCDHB15 PCDHB3 PCDHGB4 PCK2 PCM1 PDCD4 PDGFRL PEAR1 PER2 PFDN4 PGAP1 PGLYRP2 PGM3 PHEX PHF20L1 PHGDH PIGR PIM2 PIMREG PKMYT1 PLA2G4F PLAAT4 PLEKHG5 PLK1 PLP1 PLPPR4 PLXDC1 POC1A POPDC2 POSTN PPFIA4 PPIB PPIG PPM1L PRC1 PRDX4 PRELP PRKAR2B PRKG1 PRPS2 PRR11 PRRG3 PRRX1 PRSS12 PRSS3 PSAT1 PSG1 PSIP1 PSMB9 PTGDS PTGS1 PTN PTPRH PTTG1 PXMP2 PYCR1 PYROXD2 RAB20 RAB38 RAB3C RARB RARRES1 RASSF9 RBBP6 RBCK1 RBL1 RBM44 RC3H2 RCN3 REN REPS2 RFC3 RGMB RGS10 RGS5 RHEB RIC3 RIOK2 RIPK3 RNASE4 RND2 RNF144A RNF170 RNF212B RNGTT RPA3 RPAP2 RPL10 RPL12 RPL22L1 RPL23 RPL39L RPL5 RPS11 RRM2 RTEL1 RTP4 RUBCNL RYR2 S1PR4 SACK1D SAPCD2 SCARA3 SCIMP SDC2 SEC14L3 SEC22A SEC24D SELENBP1 SELENOP SERPINB10 SERPINF1 SERPING1 SERTAD4 SFRP1 SFRP4 SFTPB SH2B3 SH3BGRL2 SH3KBP1 SH3PXD2A SHBG SHCBP1 SHISAL2A SIGIRR SIX5 SLAMF7 SLC12A3 SLC16A14 SLC16A9 SLC22A16 SLC2A3 SLC38A5 SLC44A1 SLC6A9 SLC9A6 SLC9C2 SLCO2A1 SLIT2 SMC2 SMC4 SMIM19 SMIM29 SMPDL3A SMYD2 SNTB2 SNX1 SOCS1 SPATA31A3 SPATA31G1 SPATA31H1 SPC24 SPC25 SPDYE1 SPDYE16 SPOCK1 SRPK1 SRSF1 SSPN SST SSTR2 ST6GAL2 STARD4 STARD5 STAT2 STC1 STC2 STRA6 STX12 SULF1 SUPT7L SYCP2 SYT16 TACC3 TAGAP TAGLN TASP1 TBC1D3E TBPL1 TCEA2 TCF7L2 TEFM TERB2 TGFB2 TGM4 THBS2 THY1 TIMP1 TIMP2 TK1 TLE1 TLR6 TM4SF1 TMA16 TMED3 TMEM128 TMEM243 TMEM54 TMEM80 TMOD1 TMPO TMSB15A TMSB15B TMX1 TNC TNFAIP3 TNFRSF11B TOP2A TOPBP1 TPT1 TPX2 TRA2B TRIB2 TRIM69 TRIOBP TRMT11 TSLIG2 TTBK1 TTC32 TTC6 TTI1 TUBA4A TXNDC16 TYMS UBA7 UBE2C UBE2I UBE2T UBE3B UHRF1 ULK4 UNC80 UPK1B UPRT VASH2 VCAN VLDLR VN1R2 VWA5B2 WDR44 WDR75 WDR76 XPA XRCC2 XRN2 ZBP1 ZC4H2 ZCCHC24 ZCCHC9 ZDHHC14 ZEB2 ZFAND2A ZFHX4 ZFX ZFYVE16 ZFYVE21 ZMYND11 ZNF124 ZNF140 ZNF19 ZNF214 ZNF234 ZNF25 ZNF285 ZNF391 ZNF430 ZNF521 ZNF527 ZNF543 ZNF563 ZNF581 ZNF599 ZNF654 ZNF655 ZNF703 ZNF704 ZNF706 ZNF774 ZNF775 ZRSR2 ZSWIM5 ZWINT
